Paper: PMC2655652
Gene lists read by software from the paper's tables and supplementary files (Rummagene). Names were converted to human gene symbols, whatever the organism studied; row order is not kept.

Column: JBB2009-437284.nxml--Gene
Caption: xenograft tumour samples exemplarily were compared to those of their derived cell cultures (see **Table 5**)  Relative differences in gene expression levels (n-fold) within tumour samples compared to derived cell cultures. n.d.: not determinable, Ct values obtained with cDNA derived either from cultured cells ($) or from both tumour samples and cells were below threshold (>39)BCL2CCND1CDC25BCDKN1BCTNNB1EGFRERBB2ETV4IL6IL6RIL8KRAS2METMMP1MMP11MYCPTGS2SERPINB5VEGFAVEGFCWNT1
Genes (23): ACTB BCL2 CCND1 CDC25B CDKN1B CTNNB1 CXCL8 EGFR ERBB2 ETV4 GUSB IL6 IL6R KRAS MET MMP1 MMP11 MYC PTGS2 SERPINB5 VEGFA VEGFC WNT1

Column: JBB2009-437284.nxml--Unnamed_0
Genes (21): BCL2 CCND1 CDC25B CDKN1B CTNNB1 CXCL8 EGFR ERBB2 ETV4 IL6 IL6R KRAS MET MMP1 MMP11 MYC PTGS2 SERPINB5 VEGFA VEGFC WNT1
